Gene lists read by software from the paper's tables and supplementary files (Rummagene). Names were converted to human gene symbols, whatever the organism studied; row order is not kept.

Genes (864): ZNF3 AP4M1 GPR85 MOSPD3 POU6F2 PRKAR2B HTR5A GTF2IRD2 TSGA13 TNS3 TPST1 MICALL2 PTN WEE2 GJC3 BCL7B CLDN4 VGF BAZ1B COXFA4 CEP41 GNA12 FAM221A CDHR3 LRRN3 INTS1 HOXA6 REPIN1 ZNHIT1 ZMIZ2 PDAP1 PHTF2 SAMTOR LRCH4 CCZ1B PLXNA4 THSD7A ESYT2 DLD RNF133 JAZF1 ZNF277 ING3 PHF14 PDK4 SPDYE3 AGR3 SH2B2 OR2A7 COG5 DGKB GRM3 UBE3C ZNF735 BLVRA SERPINE1 AZGP1 SPDYE8 ZSCAN25 POLR2J2 USP42 SSC4D RSPH10B2 ZNF394 MRPS33 NPTX2 KIAA1549 SAMD9 IGFBP1 BRAT1 BUD23 RNF32 IFT56 CASP2 AKR1B10 AKR1D1 COL26A1 YAE1 SMARCD3 CNPY1 AGBL3 FKBP14 ABCB5 NXPH1 TYW1 ZNF727 CHN2 PRRT4 TNPO3 PSPH ZC3HC1 SAMD9L HOXA9 TAS2R4 DCTN2 IQCE PDIA4 CYP3A5 EVX1 ZNF786 TMEM184A FZD1 CAPZA2 GIMAP6 ZBED8L TMUB1 LMTK2 ANKRD7 CHPF2 ZDHHC4 LAMB4 CBLL1 SLC37A3 KLHL7 DTX2 TMEM139 ELMO1 IFT22 KLF14 AKAP9 AOAH EGFR GIMAP1-GIMAP5 MKLN1 ZNF789 NEUROD6 STX1A MET ADAP1 SNX10 DNAJB6 MCM7 SPDYE6 PAX4 DNAJC2 NRF1 FASTKD4 TAS2R40 SLC26A4 CD36 HSPB1 AGR2 NPVF TMEM168 MEST ZC3HAV1 TMEM243 WNT2 HYCC1 LOC728743 TMEM120A ASB15 FOXK1 MATCAP2 TOMM7 SVOPL KEL GATAD1 GRM8 DENND11 MAD1L1 FAM180A RFC2 SPAM1 KCNH2 UPP1 GIGYF1 EN2 ATP6V0A4 DYNC2I1 ATG9B PRKAG2 TMED4 TAF6 HGF TMEM229A AKR1B15 TMEM106B ATP6V1F LAT2 PSMA2 OR2AE1 GCC1 PVRIG RABGEF1 HOXA7 GPR22 CRHR2 CAMK2B CLDN12 NOS3 TMEM213 NUP42 PON2 AEBP1 ZP3 TSC22D4 UBE2D4 UPK3B CBX3 HOXA11 PPP1R35 PRSS37 SUMF2 MEPCE SPMIP7 GPR37 GSTK1 TSFM ATP6V0E2 AHR STEAP2 CAV2 YKT6 OR2A5 CFTR MYO1G MYL10 ZYX TRIM56 SPMIP4 RBM33 TAS2R5 STRIP2 RASA4 STYXL1 SBDS DDC ARHGEF5 WDR91 NAMPT VIPR2 WIPF3 CDK4 MDFIC ZC3HAV1L TMEM130 GCK EIF3B CDK14 TRIM74 RAC1 CYTH3 LHFPL3 TSPAN31 HOXA13 TRIM4 LMOD2 DGKI POR PODXL CLDN15 EPO GSAP TAS2R39 RINT1 SFRP4 SLC29A4 ZNF107 OS9 SUN1 NAA38 LEP MRPS24 RP9 MALSU1 POMZP3 ARPC1A ELN TSPAN13 ZNF12 CCDC126 TRRAP CASTOR2 ARHGEF25 AGK SKAP2 URGCP-MRPS24 COPS6 SRRM3 NRCAM TRPV5 RELN MTERF1 SGCE SPDYE1 SLC13A4 IQUB KBTBD2 BHLHA15 METTL27 GTF2IRD1 NUP205 MRPS17 DNAJC30 HOXA2 PSMG3 METTL1 ZNF862 BAIAP2L1 BPGM OR6V1 NT5C3A ZCWPW1 SRRT AP1S1 NSUN5 H2AZ2 FIS1 COA1 SMO DBF4 PPP1R9A UPK3BL1 DPP6 DMTF1 PON3 SLC12A9 SP4 CHRM2 CNOT4 DDIT3 ZNF655 MAFK CYCS VSTM2A ZNF680 ST7 AVL9 HILPDA BZW2 ARF5 GALNT11 POLD2 ATXN7L1 TSPAN33 ZNF398 NOBOX ZNF783 ZNF775 PCOLCE NDUFA5 CROT HERPUD2 DLX6 OR2A12 ZNF479 CCT6A MUC17 IMMP2L AMZ1 AQP1 POLR2J HIBADH DLX5 SYPL1 LRGUK TAS2R60 CPA5 WIPI2 IMPDH1 HDAC9 ARMC10 CCDC136 CUL1 CPA2 RAMP3 VKORC1L1 PEG10 STRA8 ZNF713 OR2A25 SLC26A5 AGFG2 TBL2 CHLSN CTAGE6 AASS WDR86 CPED1 POP7 PGAM2 CREB5 EZH2 RBAK-RBAKDN TFPI2 ARPC1B POT1 MPLKIP GRB10 CYP51A1 CCDC146 STARD3NL CHCHD2 CDCA7L FAM3C BRAF SLC25A13 PPP1R17 PHKG1 GNB2 ZPBP PAXIP1 FAM185A OSBPL3 STK17A POLR2J3 ZNF800 FBXO24 COL1A2 AUTS2 DUS4L DENND2A OR2F1 EPDR1 RCC1L RHEB STK31 LAMB1 CRYGN ZKSCAN5 GARIN1A HYAL4 GIMAP1 SEMA3D DTX3 TMEM60 SMURF1 ABCB8 VPS41 CLIP2 ITGB8 CYREN GALNTL5 DPY19L1 TAS2R3 ATP5MF SSBP1 PIP4K2C SRI AKR1B1 KRABD3 ACTB PRKRIP1 CYP3A43 PRSS58 GIMAP5 ASZ1 RHBDD2 RALA PTPRN2 TMEM176A DNAAF5 RBM48 TAS2R41 OCM CLDN3 OR2A42 GPNMB OR2A2 GIMAP7 PRPS1L1 XRCC2 CDK5 ADCY1 FSCN1 SEMA3E CDK6 DBNL TAS2R16 ZNF804B FOXP2 NPSR1 SRPK2 TES SPDYE2B TYW1B IGF2BP3 ANKIB1 PRSS1 ZNF467 IFRD1 MEOX2 TSPAN12 GNAT3 ZNF117 NCF1 CREB3L2 DDX56 CYP2W1 PRKAR1B VWC2 PLOD3 EPHB6 OR6B1 SCIN HOXA3 SCRN1 YWHAG ARL4A GARIN1B CLEC5A FZD9 BMPER NCAPG2 KMT2E MAGI2 OPN1SW ANLN ARHGEF35 CPVL IRF5 OR2F2 COL28A1 POLR1F FIGNL1 BUD31 ZNF736 TAX1BP1 IGFBP3 CLEC2L CASD1 CALD1 ANKMY2 KMT2C SEMA3A HBP1 NME8 SSMEM1 KIF5A PDGFA ZNF746 RNF148 INHBA ABCA13 GTF2IRD2B HNRNPA2B1 MBLAC1 ZNF679 CALCR TMEM270 B4GALNT1 ITPRID1 LRRC61 ZNF92 AGAP3 TRPV6 RBAK LANCL2 DAGLB TRA2A SHH URGCP TFEC GET4 MNX1 MARCHF9 PON1 NOM1 UFSP1 TMEM140 PTPRZ1 LIMK1 CARD11 FAM131B ZNF853 ZKSCAN1 PMPCB HOXA5 FKBP6 SUGCT SEPTIN14 DOCK4 STAG3 ABHD11 PURB TRIM73 PEX1 C7orf33 AVIL CTAGE15 ETV1 CALN1 PPP1R3A TTYH3 GIMAP8 VPS50 PARP12 STEAP4 CTAGE4 POLM PIP TPK1 ELFN1 OGDH SDK1 KRIT1 POM121L12 C1GALT1 HOXA4 ATP23 MOGAT3 SDHAF3 CLCN1 ZSCAN21 UNCX HEPACAM2 GIMAP4 NPC1L1 TBXAS1 SLC25A40 FEZF1 EIF2AK1 RARRES2 TCAF1 MRPL32 CCL24 NFE2L3 SUN3 THAP5 CDK13 SAP25 FBXL18 DNAH11 CTDSP2 COBL GUSB SNX13 AP5Z1 MIOS RAB19 TFR2 ORAI2 AGMO TARP ZNF138 AHCYL2 SLC35B4 ZNF425 KCND2 OR2A1 GBX1 FLNC GNGT1 PMS2 NUDCD3 BCAP29 EEF1AKMT3 NDUFB2 RADIL ADCYAP1R1 ATP5MF-PTCD1 PRSS2 HECW1 PILRA PILRB CYP27B1 ZNF777 VOPP1 RUNDC3B ZFAND2A UBN2 CYP3A4 GIMAP2 NIPSNAP2 CHST12 MKRN1 TCAF2 KCP NOD1 SLC4A2 TEX47 CTTNBP2 GPR141 DYNC1I1 ABCB4 MDH2 TMEM176B CCM2 RAPGEF5 ASB10 RSPH10B GPC2 FERD3L ORC5 ASB4 GPR146 STEAP1 OCM2 SPDYE2 SEPTIN7 TNRC18 TAS2R38 C7orf25 BET1 PRR15 NPY MMD2 ZNF282 TWIST1 GGCT PTPN12 PAPOLB POM121 ZAN ZNRF2 NYAP1 GPER1 ACTR3C EPHA1 PPIA GLI3 CALU LRRC17 PUS7 TRIL SLC16A7 MTPN MYL7 CHCHD3 LRRC4 ABCB1 BRI3 SOFU1 POM121C HIPK2 CYP3A7 CNPY4 HOXA10 SPACDR MINDY4 PTCD1 LFNG PKD1L1 ABCF2 ASNS RNF216 ICA1 GAL3ST4 TRAPPC14 ELAPOR2 PDE1C MACC1 GLCCI1 HOXA1 MLXIPL INTS15 CAV1 VPS37D TRIP6 TMEM248 SLC13A1 STMP1 KLHDC10 PIK3CG NAPEPLD RPA3 MBD6 FKBP9 CPA1 GHRHR TBX20 CPSF4 METTL2B KDELR2 COPG2 CDC14C COX19 ADCK2 EXOC4 EEPD1 MGAM ZNF212 GTPBP10 BBS9 WNT16 VWDE FAM20C FBXL13 OR2A14 ASL PSMC2 NUDT1 CRPPA GTF2I GSDME EFCAB10 CFAP69 RSBN1L CUX1 CNTNAP2 CADPS2 ACTL6B KCTD7 GALNT17 LAMTOR4 FSCN3 SND1 LSMEM1 EPHB4 CACNA2D1 SOSTDC1 AIMP2 TAC1 GNG11 CCL26 MUC12 ACTR3B HUS1 ACHE RBM28 GRID2IP NAT16 SLC26A3 SEMA3C SEC61G FAM133B SP8 INSIG1 SNX8 DNAJB9 LRWD1 PCLO SPDYE5 NACAD CRCP TECPR1 ADAM22 AMPH OR9A2 TMEM209 NUB1 KLRG2 PNPLA8 OR9A4 TRIM24 ALKBH4 LSM5 MRM2 UBE2H TRIM50 GNAI1 TMEM196 IL6 AGAP2 HIP1 ASIC3 INMT IKZF1 FASTK PLEKHA8 LUC7L2 MTURN EIF4H KDM7A CPA4 CCZ1 LMBR1 ZNF273 C7orf57 ERV3-1 KPNA7 WASL FGL2
Column: 2617030.f1.xlsx-cluster_5-LIST_OF_GENES_INCLUDED_IN_CLUSTER_5_AND_GENE_ONTOLOGY
Caption: Supplementary Material: an Excel File in which there are reported lists of genes included in n = 12 clusters, grouped by K-means algorithm, with the relative location, values, and GO-Term enrichment analysis performed by WebGestalt. Moreover, all the output files achieved by WebGestalt are included  Click here for additional data file

Genes (22): IFNA6 IFNA13 KLHL9 IFNA4 IFNA1 CDKN2B IFNA10 IFNA8 IFNE IFNA7 IFNA17 MTAP FOCAD IFNA2 IFNA21 IFNA16 IFNA14 IFNW1 HACD4 IFNA5 CDKN2A IFNB1
Column: 2617030.f1.xlsx-cluster_7-LIST_OF_GENES_INCLUDED_IN_CLUSTER_7_AND_GENE_ONTOLOGY

Genes (705): NSMCE4A SHTN1 CCSER2 NFKB2 VSIR ANTXRL CUL2 PCBD1 SFTPA1 STOX1 MYOZ1 P4HA1 GLRX3 SYT15 GRK5 CALY ANXA7 BICC1 ZNF511 CRTAC1 ARMH3 SLC68A1 PNLIPRP3 DUSP29 NRG3 C10orf53 PPRC1 PLCE1 BAG3 MORN4 EDRF1 SKIDA1 PLAC9 STAMBPL1 CSGALNACT2 UROS POLL SMC3 ZNF485 CDH23 ATE1 C10orf90 SUFU NRBF2 PFKP SFR1 BUB3 SFMBT2 GOLGA7B ADAM8 ADGRA1 CFAP58 HPSE2 MYPN TCTN3 R3HCC1L MKI67 RHOBTB1 NSUN6 KCNK18 HTRA1 SH2D4B ARHGAP12 TRUB1 C10orf120 FBXL15 FANK1 FGFR2 YME1L1 ARID5B ZRANB1 GFRA1 COL13A1 RRP12 FAM24B CCDC172 PHYHIPL CUTC FRAT1 RGS10 RAB11FIP2 SHOC2 A1CF GSTO2 FZD8 MSS51 HNRNPH3 IFIT3 SGMS1 STK32C MKX SFXN2 CYP26A1 ANKRD2 VENTX TYSND1 EMX2 DPCD WAPL FAM25G ATAD1 OPTN MICU1 SPAG6 AFAP1L2 NHLRC2 RBP4 PRXL2A ITIH2 VAX1 ITPRIP DYDC1 CDC123 TUBAL3 TIAL1 CAMK2G GATA3 ZNF438 CPEB3 MACROH2A2 CYP2C18 LRMDA PPP2R2D DLG5 ZNF33B FAS LHPP HTR7 MPP7 FAM241B C10orf95 ANK3 HACD1 PARD3 LGI1 MCMBP ACTA2 LARP4B SHLD2 PKD2L1 C10orf88 FAM149B1 DNTT HOGA1 ARL3 CNNM1 EXOC6 TEX36 SH3PXD2A KNDC1 MSRB2 CHUK SEMA4G LIPF BTBD16 DCLRE1A NDST2 HECTD2 MARCHF5 BAMBI NRAP NKX1-2 VCL GPR158 SIRT1 MAPK8 ANXA8L1 NPS TBATA RET RTKN2 SUV39H2 ZWINT ZNF518A TFAM LDB1 C9orf72 AP3M1 DNAJB12 MARCHF8 NUTM2D ADARB2 CC2D2B TACC2 ACSM6 MINPP1 BTRC PI4K2A LZTS2 SVIL TASOR2 BORCS7 LRIT2 PPIF FGFBP3 PBLD BMI1 EQTN SAR1A ARHGAP21 BNIP3 ZFYVE27 CH25H SGPL1 ITGB1 CHST15 TMEM236 CCDC6 ZSWIM8 DDX21 APBB1IP AKR1C2 LBX1 PITX3 TNKS2 CYP2C19 CPXM2 LOXL4 FAM53B ODAD2 HMX3 CALML3 TMEM72 VTI1A PLPP4 EIF3A PLAU FAM107B DNMBP FOXI2 ZNF22 DEPP1 WDR11 SLC16A12 PFKFB3 MMS19 RASSF4 JCAD PTPN20 DNAJC12 FXYD4 PITRM1 ASCC1 ASB13 MMRN2 LRIT1 GPRIN2 LYZL2 SLIT1 MEIG1 FAM204A IL15RA OAT NEUROG3 AS3MT SORCS3 CFAP43 ITGA8 AKR1C1 PNLIPRP1 NOLC1 ANAPC16 DNAJC1 CEP55 COX15 GJD4 BCCIP KAT6B POLR3A VPS26A CUEDC2 POFUT4 LIPJ IFIT1 ARL5B ECD CDHR1 IFIT1B CALHM1 SPMIP5 CTBP2 LRRC19 GPR15LG FAM24A EXOSC1 IL2RA SYCE1 ZCCHC24 GPAM VWA2 UTF1 KIF5B CFAP46 HSPA12A TUBGCP2 ADIRF PWWP2B ITIH5 ZEB1 SNCG PAPSS2 EGR2 KAZALD1 CDK1 IFIT5 SLC25A28 AKR1E2 CYP2E1 GDF10 ELAVL2 ABI1 SYNPO2L ECHDC3 PDCD4 FUOM SFXN3 CELF2 SUPV3L1 THNSL1 CHAT MAP3K8 DENND10 FBXW4 MARVELD1 NUDT13 ACBD7 MGMT UCN3 LIPN IFT74 FRAT2 PDSS1 ADAM12 RNLS DHTKD1 EBLN1 GOT1 SFTPD LRRC18 MBL2 TSPAN14 IPMK GPR26 ADK ATP5MK PAX2 WNT8B NANOS1 NOC3L ABCC2 AKR1C3 ENTPD1 TMEM273 TACR2 JAKMIP3 SLC35G1 NODAL LRRC20 IKZF5 UBTD1 ERLIN1 PCGF6 CDNF ZDHHC16 ZNF488 TBC1D12 SEC31B MYO3A ZDHHC6 TMEM254 ZNF487 ANXA11 LRRC27 GRID1 SFXN4 PTF1A NCOA4 AKR1C8 DDIT4 FAM13C SFTPA2 SFRP5 CLRN3 INSYN2A TLL2 TCERG1L PIK3AP1 PTCHD3 TSPAN15 HPS1 NUDT5 TM9SF3 DRGX MINDY3 AGAP4 MAT1A NEURL1 SAMD8 BBIP1 BEND7 AGAP5 OIT3 SLC16A9 RASGEF1A MMP21 PRPF18 PAOX EIF5AL1 CTNNA3 GBF1 GHITM CYP2C9 PPP1R3C ZNF37A TRDMT1 ADD3 KIFBP FHIP2A HKDC1 COMMD3-BMI1 PYROXD2 COMMD3 RBM17 CXCL12 ZNF365 UBE2D1 ATRNL1 SLC39A12 OGA AGAP6 WDFY4 HELLS SLF2 RUFY2 TET1 DCLRE1C KIF20B HABP2 ANKRD30A EPC1 RBP3 C10orf67 GDF2 AVPI1 PHYH PLAA FBH1 FAM25C ACADSB LCOR PLA2G12B ENTPD7 PLXDC2 BMS1 NKX6-2 SLK LIPK ZFAND4 XPNPEP1 ZNF248 HIF1AN STN1 FRMPD2 PTEN GAD2 CCDC7 ABLIM1 PSAP ERCC6 DMBT1 PPP3CB CAAP1 ANKRD16 TUSC1 PLEKHS1 LYZL1 SPOCK2 IFNK MRC1 WASHC2C EEF1AKMT2 PRKCQ TRIM8 PNLIP OPN4 ZNF32 IDI1 GLUD1 RBM20 DIP2C CCDC3 JMJD1C MXI1 PRAP1 RAB18 RPS24 DYDC2 MOB3B STAM VIM CACUL1 CCNY ALDH18A1 ARHGAP22 ALOX5 DNAJC9 COL17A1 TDRD1 INPP5A PROSER2 ST8SIA6 FGF8 SLC25A16 CCDC186 PTPRE NPM3 CNNM2 OLAH ZMYND11 HHEX CACNB2 ZNF239 MSMB SLC29A3 VDAC2 UPF2 NDUFB8 IFIT2 UNC5B MTG1 ARMC3 CWF19L1 HK1 CFAP70 UCMA SCD PSTK TAF5 CPN1 PANK1 CALHM3 ZNF25 DUSP5 ATP5F1C MRPL43 SPRN TCF7L2 CHCHD1 CYP17A1 SEC24C RGR OPALIN SMNDC1 KCNIP2 KLLN FAM171A1 ZMIZ1 DDX50 SEPHS1 SEC23IP BLNK NEBL PDE6C REEP3 ARHGAP19 ADRA2A DPYSL4 CALHM2 ANKRD1 NPFFR1 ATOH7 SLC18A2 CCNJ BMPR1A VSTM4 CYP26C1 USP6NL TEK NMT2 RPP38 DKK1 PDCD11 WDR37 FRMD4A WBP1L TAF3 HMX2 GTPBP4 ANKRD22 CYP2C8 GSTO1 SEC61A2 CSTF2T DHX32 PLEKHA1 TLX1 MRPS16 OR13A1 INPP5F ADAMTS14 WASHC2A PNLIPRP2 ENKUR NET1 MYOF CISD1 CUBN CCAR1 PCDH15 ACSL5 SORCS1 KIN MTPAP CHST3 PTER CUZD1 FRA10AC1 SRGN PARG KLF6 HPS6 DOCK1 SLC18A3 C10orf71 COMTD1 DNA2 LIPA EIF4EBP2 AKR1C4 ASAH2 HNRNPF ANKRD26 FAM170B MLLT10 ACBD5 CASP7 IDI2 PIP4K2A HSPA14 TIMM23 INA PGBD3 OTUD1 ZNF503 ADRB1 OGDHL SORBS1 PRLHR CAMK1D WAC KIF11 ARMS2 LIPM ADO TECTB USP54 MASTL LDB3 TMEM26 PDZD7 FFAR4 PDLIM1 CALML5 KIAA1217 LRRTM3 C10orf105 IDE PRTFDC1 PRF1 PCGF5 RPP30 PGAM1 ASAH2B PDZD8 CREM ABRAXAS2 BLOC1S2 NKX2-3 MCM10 ZNF33A CABCOCO1 PRKG1 AIFM2 DMRTA1 PRDX3 NUTM2A ECHS1 HERC4 MCU C1QL3 BTAF1 KCNMA1 PPA1 GDI2 FAM25A EBF3 C10orf62 ELOVL3 PALD1 PSD NT5C2 NRP1 AGAP9 ANXA8 ACTR1A
Column: 2617030.f1.xlsx-cluster_8-LIST_OF_GENES_INCLUDED_IN_CLUSTER_8_AND_GENE_ONTOLOGY

Paper: PMC6431486
